Paper: PMC12510555
Gene lists read by software from the paper's tables and supplementary files (Rummagene). Names were converted to human gene symbols, whatever the organism studied; row order is not kept.

Column: pone.0331499.s002.pdf-0-Gene
Genes (29): ADAR, ATM, ATR, BRCA1, BRCA2, DGAT2, DMC1, FEN1, HUS1, KAT5, LIG4, MRE11, NBN, PALB2, PRMT5, RAD1, RAD50, RAD51, RAD52, RAD54B, RECQL, RNF168, RUVBL1, TDP1, TOP1, TP53BP1, XRCC1, XRCC5, XRCC6

Column: pone.0331499.s003.xlsx-All_cancers_combined-Unnamed_0
Genes (27): ATM, ATR, BRCA1, BRCA2, DMC1, FEN1, HUS1, KAT5, LIG4, MRE11, NBN, PALB2, PRMT5, RAD1, RAD50, RAD51, RAD52, RAD54B, RECQL, RNF168, RUVBL1, TDP1, TOP1, TP53BP1, XRCC1, XRCC5, XRCC6

Column: pone.0331499.s004.xlsx-S3-Unnamed_1
Genes (28): ADAR, ATM, ATR, BRCA1, BRCA2, DGAT2, DMC1, FEN1, HUS1, KAT5, LIG4, MRE11, NBN, PALB2, RAD1, RAD50, RAD51, RAD52, RAD54B, RECQL, RNF168, RUVBL1, TDP1, TOP1, TP53BP1, XRCC1, XRCC5, XRCC6

Column: pone.0331499.s007.pdf-0-Protein
Genes (13): ATM, BRCA1, BRCA2, DMC1, HUS1, KAT5, LIG4, PALB2, PRMT5, RAD1, RAD50, TDP1, XRCC6

Column: pone.0331499.s008.pdf-0-Unnamed_0
Genes (10): ATM, BRCA1, BRCA2, DMC1, LIG4, PALB2, PRMT5, RAD50, TDP1, XRCC6

Column: pone.0331499.s010.xlsx-Sheet1-Supplementary_Table_9_Selection_coefficient_and_p-value_for_genes_studied_here
Genes (30): ADAR, ATM, ATR, BRCA1, BRCA2, DGAT2, DMC1, FEN1, HUS1, KAT5, LIG4, MRE11, NBN, PALB2, PRMT5, RAD1, RAD50, RAD51, RAD52, RAD54B, RAD9A, RECQL, RNF168, RUVBL1, TDP1, TOP1, TP53BP1, XRCC1, XRCC5, XRCC6
